Paper: PMC10005670
Source: Rummagene, which extracts columns of genes from supplementary tables. Genes are given as human symbols even where the study used another organism, and not in the table's order.

Column: nutrients-15-01156.nxml--Nearest_Gene_Location
Genes (11): GRM4 SLC12A3 ABCA6 MAP1A BAZ1B PYY MLXIPL SIK3 LPL GJB6 HAPLN4
